Paper: PMC10785776
Source: Rummagene, which extracts columns of genes from supplementary tables. Genes are given as human symbols even where the study used another organism, and not in the table's order.

Column: NIHMS1941862-supplement-3.xlsx-day_31-Unnamed_1
Caption: chase, respectively and examined their level of “heavy” old protein remaining (Figure 2D and **Table S2**)
Genes (38): H2BC14, NEFM, CCT5, RPN1, NACA, CFL2, TUBB2A, GDI2, PHB1, PGD, TUFM, INA, MATR3, MAP2, HNRNPM, FSCN1, YWHAQ, H2BC9, TUBB2B, SPTBN1, TUBB3, YWHAZ, MAP1B, HSPA5, H2BC15, H2BC18, DYNC1H1, HSPA8, TAGLN2, HNRNPK, HSP90AB1, LDHB, VCP, CALR, VGF, CKAP4, VIM, PGRMC1

Column: NIHMS1941862-supplement-3.xlsx-day_35-Unnamed_1
Caption: chase, respectively and examined their level of “heavy” old protein remaining (Figure 2D and **Table S2**)
Genes (87): HSP90AB1, CANX, DPYSL2, HSPD1, INA, MAPRE1, PRKAR2A, TKT, TUBB4B, TUBB2A, CCT2, GAPDH, ACAT2, SPTBN1, PFN1, CCT5, RTN4, RPN1, DPYSL3, CFL2, ATP5MF-PTCD1, ATP5MF, TUBB6, ATP5F1B, TUBA1A, ACO2, PDIA3, SPTAN1, VCP, NPM1, AKAP12, HSPH1, CKB, PTMS, PPIA, MYL12A, HNRNPH2, SRP14, NES, TUBB3, UBA1, HSPA5, TUBB4A, MYL12B, PHB1, CFL1, TUBB2B, YWHAZ, IDH1, FASN, YWHAQ, RPL23A, ACTB, RBP1, TUBA1B, HSPA8, KIF5B, HSPA1A, HSPA4, CLTC, YWHAE, RPL3, CKAP4, GNAO1, CORO1C, ANXA2, HNRNPM, SND1, GDI2, CALR, MAP2, DYNC1H1, UQCRC1, ACTN4, NEFL, MATR3, ALDOA, NEFM, CCT6A, HSP90AA1, EEF2, MAPT, VGF, MAP1B, PRKAR2B, SERPINH1, HSP90B1

Column: NIHMS1941862-supplement-3.xlsx-day_51-Unnamed_1
Caption: chase, respectively and examined their level of “heavy” old protein remaining (Figure 2D and **Table S2**)
Genes (128): YWHAE, ATP5F1A, PGK1, NUCLEOLIN, AKAP12, TUBB3, HSPE1, ANXA6, KRT18, TPM4, H2BC18, PPIA, GAP43, ANK2, ANXA2, ATP5MF, ENO2, ACTC1, PRPH, PHB1, H2BC15, HSPA1A, NES, PKM, MYH9, MAPRE2, HSPA8, CCT5, GSTP1, TUBB6, CLTC, FASN, TUBB4B, MAP1B, SRP14, CALR, MAPT, TUBB2A, STX1B, GAPDH, H2BC5, PDIA3, CKAP4, TUFM, GDI2, RALA, VCP, ACTB, ATP1A3, TUBB4A, DPYSL3, TUBA1B, CCT6A, GNAO1, TUBA1A, TUBB2B, HSP90B1, CKB, NEFM, HSP90AB1, VIM, HSPA5, GDI1, BASP1, EDIL3, TUBB, ENO1, CS, RTN4, ACAT2, SPTBN1, EPB41L1, ATP5F1B, CANX, RPL23A, IDH1, SPTAN1, PTMS, YWHAG, PARK7, HNRNPM, CCT3, MDH2, FSCN1, PSMC3, YWHAQ, DPYSL2, HSPA9, H2BC9, TAGLN2, HNRNPK, INA, YWHAB, UQCRC1, NCAM1, KIF5C, CCT2, DYNC1H1, TCP1, EEF2, LDHB, MATR3, NEFL, USP5, VGF, HSPD1, H4C1, EIF4A1, MIF, ALDOA, H2AC11, H2BC14, HSP90AA1, TKT, YWHAZ, CRMP1, ATP5MF-PTCD1, RBP1, NIPSNAP1, TPI1, TMED10, SCRN1, ACLY, YWHAH, MYH10, P4HB, EPB41L3, UBA1

Column: NIHMS1941862-supplement-3.xlsx-All_mut_SOD1_MN_persisting-Unnamed_1
Caption: chase, respectively and examined their level of “heavy” old protein remaining (Figure 2D and **Table S2**)
Genes (122): UQCRC1, MAPT, PRPH, SPTBN1, TUBB4A, ATP1A3, TAGLN2, PKM, NPM1, ACTB, VIM, ATP5F1A, NEFM, H2BC15, HSPD1, HSP90B1, CKAP4, VCP, HSPH1, TUBB2A, MAPRE1, TUBB3, IDH1, SERPINH1, TMED10, ATP5F1B, YWHAQ, CCT6A, CKB, YWHAE, PHB1, RPN1, PGK1, TPI1, CANX, RTN4, HSPA8, H4C1, NEFL, H2BC14, INA, AKAP12, ANXA2, CFL2, PSMC3, H2AC11, KIF5C, MAP1B, GDI1, EDIL3, CLTC, HSPA4, SCRN1, HNRNPM, RALA, GDI2, EPB41L3, PGRMC1, NIPSNAP1, NUCLEOLIN, EPB41L1, TKT, MAP2, MYH10, FSCN1, RPL3, TUBA1A, MIF, MYH9, KRT18, TUBB6, SRP14, DPYSL3, H2BC9, ANXA6, HSP90AB1, SND1, CCT3, CCT2, NES, MYL12A, HNRNPH2, FASN, HNRNPK, ANK2, PDIA3, P4HB, TUBA1B, STX1B, NACA, PRKAR2A, GAPDH, ATP5MF-PTCD1, CCT5, MATR3, SPTAN1, KIF5B, NCAM1, MDH2, ACAT2, RBP1, DYNC1H1, EEF2, HSPA5, MAPRE2, PPIA, MYL12B, TUBB, UBA1, H2BC5, H2BC18, ATP5MF, TUBB2B, CALR, GSTP1, TUFM, ENO2, CFL1, LDHB, RPL23A, PGD, ENO1

Column: NIHMS1941862-supplement-2.xlsx-Long-lived_proteins-Unnamed_1
Caption: after 21 days of “chase” in both genotypes. These “heavy” labeled or persisting proteins (**Table S1**)
Genes (594): PLIN3, SNAP25, CAMKV, CNRIP1, GNA11, HNRNPL, GAPDH, ACSL4, YWHAH, FARSA, ALDOA, FH, H2BC9, PDIA3, ATP5PO, TUBA8, ACLY, CHP1, HPRT1, ANXA2, STOML2, MCAM, RPS7, EWSR1, YWHAG, PPP1R2, HNRNPH3, ALDH5A1, ECHS1, NIPSNAP3A, NAPG, SERPINH1, GNAI1, RPN1, PHPT1, TRIM28, SLC25A5, PSMD2, RPLP2, GANAB, HNRNPH2, PPP5C, VDAC1, TAC1, P4HB, GSN, HK1, PRDX1, RHOC, VAT1L, SPTAN1, RPS6, USP14, YWHAE, MIF, PRDX5, CAND1, OGA, GLRX3, FSCN1, PPIB, UBE2N, DPYSL3, RAB11A, TRAP1, KRT18, XPR1, YWHAZ, CADM3, CALU, RPSA, H2BC5, GSTP1, DLST, PGK1, AHNAK2, SPTBN2, UQCRQ, RAP1GDS1, NDUFA2, DYNLL2, RPL23A, ATAD3A, CDC42, EHD1, PRKAR2B, UBA1, DYNC1LI1, CAPZA2, RPS27A, EIF2S2, NES, SUGT1, DSTN, VPS4A, CALD1, CCT2, ATP6V1H, KIF5A, MAP1A, CHCHD3, HSPA1A, VAT1, EIF4G2, DYNC1LI2, ITGB1, DYNC1I1, ECH1, IMMT, CLASP1, DCTN1, H2BC15, ACTR3, NNT, CNTN1, HNRNPA2B1, CYCS, CCT5, PLPPR3, MDH1, SYNCRIP, TPM2, HNRNPH1, SH3GLB1, STX1A, NSF, TPT1, KRT10, LRRC47, PHB1, SHMT2, CCT4, CEP170, STX12, MYH10, USP5, PTPRS, FKBP4, VDAC2, NT5DC2, CADM1, PSMA2, ALDH1B1, FASN, PEBP1, UBA52, PSMD4, TMED10, HSPA6, H2AC18, CCT7, MAP4, NCAM1, HARS1, OXCT1, KRT1, PRKCSH, MAP6, HSPA4, EPB41L1, TMOD2, CANX, SAMM50, APEH, SUCLG1, CLTC, RBP1, ACTR1A, TF, LSAMP, ATP5F1C, EEF1A2, EPHX1, HSP90AB1, YBX1, NAPB, PIN1, EDIL3, ARL6IP5, PRPH, SLC25A6, CKB, MYL6, DNAJA2, CLASP2, H2AZ1, GRB2, FSD1, TBCA, BCAT1, ELAVL3, AIFM1, CSNK2A1, PPIA, DHX9, SNCB, HADHA, STMN2, CHMP5, ACOT7, TPM3, RPL5, CYB5R3, PABPC4, PCBP1, PIP4K2B, EEF1B2, PRKAR2A, ATP5F1A, SGTB, RPL3, GAP43, ATP5PD, EIF5A, UQCRC1, IDH3A, RAB5C, ATIC, SCCPDH, MYH9, MGST3, DNM1L, LDHB, PAFAH1B2, RPLP0, SFN, TPI1, SFXN1, NACA, ENO1, RPL6, GNG2, PPP1R2B, CPNE1, PRDX6, MAPRE1, CKAP4, TUBA1B, CFL1, TAGLN3, HSPD1, SH3BGRL3, CALM2, FLNB, GNAI2, NUCLEOLIN, TPM4, UCHL1, GNAI3, USO1, SPTBN1, ALDOC, GPHN, GCSH, RPL18, ATP1A3, STXBP1, ETFA, TAGLN, UBC, VAMP3, HSP90AA1, XPO1, RAP1B, CFL2, RTCB, PSMA6, GPI, PDHB, SLC25A22, TUBB4B, ENAH, STX7, CADM4, NSFL1C, TRIM2, RAN, MAP1B, ACTN4, ESD, HSPA8, SNCA, TCP1, LMNB2, RTN4, SND1, OPA1, HNRNPU, VGF, PKM, ARSB, YARS1, TUBB3, RUFY3, EIF3A, MYO5A, ERP29, GDAP1, EPB41L3, GDAP1L1, C11orf58, REEP1, PGD, DDX3X, AK4, SRP14, COTL1, JUP, KIF21A, PDXK, HSP90B1, SRSF2, FLNA, VARS1, CLIC1, PSMC3, ACTN1, UBB, SGTA, TUBB2A, CTTN, SLC4A7, CCT3, SFXN3, ACAT2, HUWE1, TUBA1A, MACROH2A1, TAGLN2, CAPZA1, LETM1, ACTB, PFDN6, LRPPRC, ATP5MF, AKAP12, H2AX, INA, ACTC1, HSPE1, TUBB4A, H2BC3, ELAVL2, HSPH1, EIF4H, ADD1, HSPA12A, CDV3, RAB7A, AP2A1, NPEPPS, SLC25A13, ACO2, EHD3, GNAO1, SCRN1, SLC25A4, H2BC21, AK3, LARP1, TPPP3, H2AZ2, KLC1, CD81, EIF4A3, RPS15, GRHPR, SEPTIN5, RAB11B, CALM1, GLOD4, CS, TP53BP1, HADHB, BASP1, H2BC17, ATP2B1, DPYSL4, MYL12A, FUBP1, CTNNB1, HSPB1, EEF1A1, STX1B, GDI1, PHB2, CCT6A, HRAS, FUS, MATR3, OAT, KRAS, CKMT1A, XRCC5, MAP2, VBP1, KRT9, NME1-NME2, RPL11, MAPRE2, CLTA, ATP5MF-PTCD1, OGDH, KRT8, PFDN4, GLUD1, PRDX2, ATP6V1E1, PTMS, WARS1, NEDD8-MDP1, VCP, YWHAQ, TUBA4A, DNM1, TKT, DCLK1, RALA, H2AC20, DPYSL5, PGRMC1, STRAP, VAMP2, ARHGDIA, CPE, NIPSNAP1, ATP2B4, STIP1, TRIO, RAB2A, FN1, DPYSL2, ENDOD1, H2AC14, RPL4, RALB, DPP3, LAMTOR1, FAHD1, CORO1C, KIF5B, ST13, NEDD8, DCX, SCG2, SNCG, NEFL, RPL10A, NONO, SSBP1, RAB14, EIF4A1, MARCKSL1, ATP1B1, SET, SYN3, GNB2, CXADR, CTNND1, NEFH, MSN, CNP, IMPA1, KARS1, PYGB, IDH3B, MAPRE3, PGAM1, ERO1A, SEPTIN3, HNRNPR, NCAM2, GOT2, H2AC6, DBN1, ANXA5, MYEF2, ANK2, ADD2, KIF3A, MARCKS, PSMA7, H2AC12, EIF4A2, KIF5C, NEFM, ENO2, CALR, CTNNA2, MAPK1, CACNA2D1, H2BC18, ATP6V0D1, NDUFS6, GNAQ, EEF2, AK1, H2BC14, NAP1L1, GDI2, RPS10, SYN1, SFPQ, HNRNPK, HSD17B10, TUBA1C, PAFAH1B3, CISD1, RPL21, CCAR2, PAK2, RPL8, ANXA1, MYL12B, L1CAM, LASP1, IDH1, CTSD, RPS28, ACAT1, ATP5F1B, RAP1A, HSPA5, PSMA1, RNH1, PARK7, ANXA6, JPT1, PPP2R1A, STMN1, CCT8, RCN2, GOT1, SEPTIN7, CRMP1, PDIA6, PDIA4, H4C1, CORO1B, TUBB2B, HNRNPM, PSMC2, RAB1A, TOMM34, CRIP2, GNB1, YWHAB, CKAP5, EZR, TUBB, SLC3A2, NME2, PPP1R7, MDH2, DYNC1H1, HYOU1, VAPA, FN3K, RPS3, ATP1A1, VCL, EPRS1, RHOA, ARG2, RPS19, CAPZB, GLS, MAPT, SKP1, SPAST, ATP6V1A, NPM1, EEF1G, TPM1, HSPA9, LDHA, ATP6V1B2, TUFM, CAPRIN1, NDRG1, BSG, CDH2, SNAP91, DCTN2, RPS17, DDX39B, VIM, H2AC11, MYO18A, TUBB6, ERP44, TOMM70, MT-CO2, C1QBP

Column: NIHMS1941862-supplement-4.xlsx-Common_VCP-interactors_399-Unnamed_1
Caption: interactions as well as loss of interactions within mutSOD1 MNs (Figures 5D and 5E; **Table S3**)
Genes (396): RTCB, MAPK1, HSPA1A, DDX3X, WDR37, RPL13, SNRPF, CCT6A, ACLY, CCT7, TARDBP, PSMC6, LDHB, TUBB4A, CKAP5, SPTBN1, PRDX2, PSMA5, SEPTIN6, AP3S1, OGA, PPFIA3, TBCB, GLUD1, DDX6, PYGB, STIP1, WDR1, MAP6, CYFIP2, HACD3, MYO5A, TUBB, ZC3H15, CCT2, UBXN6, YWHAB, CRIP2, HNRNPA3, DCLK1, IMMT, UBXN1, SEPTIN7, ATP6V1D, RAB2A, NEFM, TUBB3, SCCPDH, ARFGEF3, AP1B1, STX7, OSBPL8, HSPA12A, DDX39B, ME2, DDX39A, H1-5, EIF3D, SUMO3, RPL21, EEF1D, DNM1, TPM3, NES, TRAP1, GNAI3, MYH9, DYNLL2, NCAM2, PRKCSH, TAGLN3, AGAP3, SFXN3, RAB3A, PSMA2, TP53BP1, DNM2, HADHB, HSPB1, L1CAM, EEF2, DPYSL2, FSD1, NBEA, HUWE1, AP2S1, UBE2N, CAPZB, EPB41L3, VIM, ACTC1, GNAI2, FN1, SNX2, OPA1, PRDX3, ATP5PB, DDX1, GPI, XRCC5, SSBP1, CTNNB1, MCCC1, CCT5, FRY, SEPTIN9, TBC1D15, TRIM3, FASN, ALDOC, DCTN1, GRIPAP1, NSF, VAMP2, GNAO1, DBN1, HECTD4, KIF2A, NRAS, STAU1, PRDX5, RPL27A, MTPN, GNAZ, PLEC, PFN2, EPRS1, LASP1, GDI1, AP2M1, BSG, GSTP1, DARS1, ARPC2, PPP3CA, GFPT1, TMEM176A, GOT2, PRKAR2A, ATAT1, TSC22D1, DCX, CAPZA1, HSPA4, CTNND1, RACK1, DYNC1LI2, LRRFIP1, NIPSNAP1, TKT, RPS4X, MLLT11, SGIP1, TRIM2, TUBA4A, CEP170, EEA1, PSMB5, LARS1, HNRNPU, ADD1, WDR47, USP5, MAP1LC3A, PSMD3, TMOD2, MAP1B, CAP1, AKR1A1, NAPB, CCT3, KRT8, IDH1, CORO2B, LRRC47, TUBA1B, VANGL2, YWHAQ, DCTN2, NSFL1C, ABI1, MAP4K4, YWHAG, PLIN3, EIF4A1, ASPSCR1, CAMSAP3, ATP6V1B2, KIF21A, NPLOC4, FAF2, EPPK1, PFDN2, GAP43, LONP1, PSMD2, ATP6V0D1, EIF2S1, PCMT1, ACTN1, ACTR1A, CSRP2, TNPO1, YWHAZ, PSMC5, SEPTIN5, UBA1, RPL11, KIF1A, CSNK2A1, UFD1, SLIRP, DYNC1LI1, TBC1D17, DPYSL5, UBE4A, RBP1, PDCD6IP, CCT4, RPS15A, HSPA9, RNH1, PFDN6, SEPTIN3, ARPC1A, CRMP1, MYH10, YARS1, FKBP4, FSCN1, TUBB2B, RTN4, PSMA1, RPL14, CAMK2D, PSMC1, CRABP1, ACTA1, AP2A2, SEC22B, EXOC2, EEF1B2, RPS24, TUBA1A, VAPA, KARS1, CCT8, KRAS, PRKDC, SPTAN1, ATP6V0A1, EML4, PAFAH1B1, ARF3, CLASP2, MYO18A, INA, ST13, ATP6V1E1, MCCC2, RPL7, PIN1, RARS1, MTCL3, PLAA, MAPK8IP3, ELAVL2, KIF5C, PSMD14, PDE4DIP, CHCHD3, RPN1, PDHA1, ALDH2, SEPTIN11, DPYSL3, RAB3C, KHSRP, TPI1, NCDN, TUBB2A, MAP1A, HDLBP, FLNA, RUVBL2, PSMC4, RAN, ATP5F1D, MAPT, PSMB1, FN3K, RAB6B, AP1M1, PRPH, MAPRE2, PSMC3, TPM4, TAGLN2, TUBB4B, EML1, SHMT2, PIP4K2B, SUMO4, TUBA8, CNNM4, WDR13, DMXL2, HSPA4L, MDH1, RAB5C, MSN, ACTR3, DPYSL4, ATP6V1A, VCL, SYT2, PRDX6, PDCD5, MAPRE1, LRPPRC, PSMA3, CTTNBP2NL, AGPS, CLIP2, RPL3, SFPQ, TMEM192, MACROH2A1, TUBB6, RPS11, DYNC1H1, IARS1, RAB7A, STMN1, KIDINS220, LDHA, RPS27A, ACTBL2, TUBA1C, CSK, XPR1, CARM1, DNM1L, TCP1, ANK2, SUMO2, PACSIN2, PACS1, YWHAH, GRB2, MAP7D1, KLC1, HMGCS1, TPM1, ACOT7, UBAP2L, RELCH, HSPA1L, TNPO2, SYN3, SERINC1, IDH2, KLC2, DDX5, NEFL, CDC37, TRIM28, PLXNA4, PGK1, RPL23A, ACTN4, ARL8A, RUFY3, ARF1, KPNB1, HRAS, ERC1, RAB10, PPP3CB, DLD, WNK1, TBCA, RAB11A, PSMC2, RPS16, SNX1, CLTC, ADD2, DYNC1I2, PABPC1, DTD1, HNRNPM, RPS7, PEBP1, HSPH1, KLC4

Column: NIHMS1941862-supplement-4.xlsx-Enriched_in_commons-Gene_name
Caption: interactions as well as loss of interactions within mutSOD1 MNs (Figures 5D and 5E; **Table S3**)
Genes (29): LDHB, PRPH, CCT6A, OSBPL8, NES, CAPZB, INA, ATAT1, HSPB1, SEPTIN9, PAFAH1B1, SEPTIN11, FLNA, PRDX5, VIM, PPFIA3, NEFM, CCT3, PLIN3, IDH1, NEFL, STMN1, PSMB1, PCMT1, GLUD1, DPYSL5, RPL11, PSMD14, TRIM28

Column: NIHMS1941862-supplement-4.xlsx-mutSOD1_MN_VCP-interactors_153-Unnamed_1
Caption: interactions as well as loss of interactions within mutSOD1 MNs (Figures 5D and 5E; **Table S3**)
Genes (152): MAP2, CAPN1, GLRX, HNRNPA1, SH3BGRL3, PPIA, PGAM1, PSMA7, SRGAP3, ABLIM1, H2BC11, PPP1R7, UCHL1, MYL12A, SLC25A11, GDAP1L1, PHLDB1, CTNNA2, TUBB1, SBF1, PGM2L1, PSMD4, ECI1, RPL9, GABARAPL1, CADPS, RPS3A, IGF2BP2, FLII, H2BC12, CKAP4, ARPC4, SEC31A, PHGDH, PFKL, SARNP, AKAP12, AARSD1, RPL31, TXN, RPL13A, PRKAR1A, UBB, ETFA, CS, SH3GLB2, NUDCD3, RAB4A, ACTG1, HNRNPD, H2BC12L, JPT1, SARM1, OGDH, ENDOD1, PI4KA, RET, ACTB, ALDH5A1, ACAT2, PPP2R2A, CALM1, TFG, SPAG9, AGAP1, PPFIA2, CHMP4A, GSTM2, PGD, TH, STX1A, AP1S2, GNAQ, MYEF2, PPP2R2B, PEF1, ATP1B1, ALDH3A2, DYNLRB1, FAT3, RUVBL1, CNTNAP1, CPNE1, SHC1, FAM171A2, ATP5F1C, RAB5A, HINT3, PPP2R1A, CYB5R3, SLC25A12, PSMB6, AP2A1, RPS28, VBP1, SLC25A13, GLUD2, DYNLRB2, RBMX, RBMXL1, EIF3L, SNRPD1, DFFA, RPS8, ACAT1, FKBP1A, PPP2R2D, EEF1A2, LRBA, PDE4B, VPS35, UBC, SYN1, RAB11B, CORO1B, HSPE1, MYL12B, ETFB, HSD17B10, MYL6, LRRFIP2, SET, PFDN1, PHB2, PRDX1, PABPC4, GLS, PFN1, ALDH4A1, CAND1, CDH13, ACACA, UBQLN1, STMN2, SCAMP3, SOD2, STRAP, PDIA3, RPL22, ARFGAP2, PDIA4, PDIA6, CUL4B, KCTD12, NAGK, EIF4H, SCG2, IQSEC1, UBA52, NONO, NAP1L4, ARF4

Column: NIHMS1941862-supplement-4.xlsx-ctrSOD1_MN_VCP-interactors_157-Unnamed_1
Caption: interactions as well as loss of interactions within mutSOD1 MNs (Figures 5D and 5E; **Table S3**)
Genes (154): ATP2B4, RPL5, CCAR2, RAB21, LMNA, NUTF2, CC2D1A, PAFAH1B3, SND1, GPRIN1, HOOK3, LANCL1, DSG1, TLN1, OTUB1, AHCY, PPP1CB, ATP6V1H, EXOC8, KRT19, ZYX, ILF3, FLNB, VPS13C, STON2, ARHGDIA, CAVIN1, KIF5A, EIF2B1, XRCC6, GLYR1, PAK3, ARPC5, PDXK, CCDC6, SNU13, MDH2, EPS15L1, HNRNPAB, PSMB3, CTNNA1, OPTN, STOM, RPL24, PCBP1, SYT1, COPS8, BLVRA, DCTN4, SNAP25, PSMB4, PRUNE2, TAGLN, TPPP3, CORO1C, LMNB2, IGF2BP1, CMAS, KRT18, ABHD16A, PSMD11, HABP4, SNCG, IPO7, PSMB2, PAICS, ATP2B3, NEFH, INPP4A, COPS3, CAPZA2, EIF3F, MAPRE3, CCDC88A, RPS14, TPD52L2, GLOD4, GDI2, CDH2, NUMBL, RPL4, CCDC50, KIF5B, LMNB1, RPL8, CCDC91, ATP6V1G1, MACROH2A2, RUFY2, TLN2, PKM, RPS5, GAPVD1, H1-0, GAPDH, S100A8, RBM39, TNIK, SERPINB9, HNRNPUL2, PLD3, NPM1, COPA, PSMD12, DOCK7, PSMA4, FUBP1, CSNK1D, FLG2, TSLIG3B, SFXN1, VTI1B, MAGED2, EIF3CL, CLPTM1, CHAT, ARPC1B, PPP2CA, ATP5PO, FLNC, PPP1CA, ALDH1B1, ARPC3, GGA1, DYNC1I1, KTN1, PPP1R21, RPL7A, AMPD2, DST, AFDN, EIF4G1, TALDO1, EVL, OGT, RPS29, LRCH1, MINK1, AARS1, DHX9, SEC23A, HNRNPR, SPTBN2, AKAP9, DIRAS2, OLFM1, SF3B3, CNTN1, PPP2CB, SHTN1, EIF3C, ANXA2, COPS4, SEL1L
